Source: Rummagene, which extracts columns of genes from supplementary tables. Genes are given as human symbols even where the study used another organism, and not in the table's order.

Genes (13): NRAS, CDK4, MYC, CTNNB1, GNAQ, AKT1, NF1, PIK3CA, ETV1, KIT, MITF, GRIN2A, BCL2A1
Column: oncotarget-05-1701.nxml--COMPONENTS_MUTATED_ACTIVATED
Caption: of melanoma appear to have distinct sets of relevant somatogenic alterations (Tables 1 and **2**)  Genes Known To Be Altered in MelanomaBRAFNRASKITGNAQ/GNA11MITF*NF1*TERT*ERBB4METAKT3PTENMAGITACCPREX2RAC1MAP2K1, MAP2K2MAP3K5, MAP3K9MYCETV1TP53MDM4CDKN2A (P16INK4a, p14ARF)*BCL2, BCL2A1CCND1CDK4*PPP6CSTK19SNX3GRIN2AGRM3TRRAPARID2BAP1NEDD9

Genes (25): CCND1, CDK4, MYC, TRRAP, ERBB4, SNX3, ETV1, PPP6C, MDM4, MET, TERT, BAP1, PTEN, NEDD9, GRM3, PREX2, RAC1, WHR1, KIT, TP53, GRIN2A, BRAF, NRAS, ARID2, AKT3
Column: oncotarget-05-1701.nxml--PRIMARY_SUBTYPES

Paper: PMC4039128
